Paper: PMC3766266 (part 16 of 105)
Gene lists read by software from the paper's tables and supplementary files (Rummagene). Names were converted to human gene symbols, whatever the organism studied; row order is not kept.

Column: 1476-4598-12-70-S6.xlsx-c2_all_v3_1_symbols_7ARACNE_FAe-BPGM
Genes (2276): AAAS, AADAC, AAMDC, AARS1, AASS, AATF, ABCA6, ABCB1, ABCB4, ABCB6, ABCC1, ABCC8, ABCD3, ABCD4, ABCG1, ABCG2, ABHD12, ABHD2, ABHD6, ABHD8, ABI3BP, ABL1, ABRACL, ACADS, ACBD3, ACE2, ACKR3, ACLY, ACSL5, ACSS1, ACTA1, ACTB, ACTG1, ACTL6A, ACTN1, ACTR3, ACVR1, ADAM12, ADAMTS1, ADAMTS2, ADAMTS3, ADCY1, ADCY3, ADCYAP1, ADGRG6, ADH1A, ADH1B, ADH1C, ADORA1, ADORA2B, ADPRM, ADRB2, ADRB3, ADRM1, AGL, AGMAT, AGO2, AGT, AGTR1, AHCTF1, AHI1, AHNAK, AHNAK2, AIF1L, AK3, AKAP12, AKAP13, AKR1A1, AKR1B1, AKT1, AKT2, AKT3, ALAD, ALCAM, ALDH1B1, ALDH6A1, ALDH7A1, ALDOA, ALDOC, ALKBH1, ALPK2, ALYREF, AMFR, AMOT, AMPD2, ANAPC13, ANK2, ANK3, ANKRD10, ANKRD2, ANKRD36, ANKS1A, ANO8, ANP32A, ANP32B, ANXA1, ANXA3, AOAH, AOX1, AP1B1, AP1G1, AP2B1, AP2M1, AP2S1, APCS, APOA2, APOC2, APOC3, APOE, APP, AQP6, AQP7, ARC, AREG, ARFIP2, ARG2, ARHGAP15, ARHGAP24, ARHGAP29, ARHGAP5, ARHGEF16, ARHGEF2, ARHGEF26, ARHGEF5, ARHGEF6, ARHGEF7, ARID1A, ARID5A, ARL14, ARL2BP, ARL4A, ARL4C, ARNT2, ARPC1A, ARPC2, ARPC5, ARSB, ARSH, ART3, ASAH1, ASAH2B, ASCC2, ASF1A, ASF1B, ASH1L, ASNS, ASPM, ASZ1, ATAD2, ATF3, ATG5, ATOH7, ATOSA, ATP10A, ATP13A3, ATP1A2, ATP2A2, ATP5MC1, ATP5MC2, ATP5ME, ATP5MJ, ATP6V0D2, ATP6V0E1, ATP6V1E1, ATP6V1E2, ATP6V1H, ATR, ATRX, AURKB, AXIN2, B3GAT1, B3GNT2, B3GNT6, B4GALT1, B4GALT6, BABAM2, BAD, BAG6, BAIAP2, BARD1, BATF2, BAX, BBS9, BBX, BCAS3, BCCIP, BCKDHB, BCL11A, BCL11B, BCL2, BCL2A1, BCL2L11, BCL2L14, BCL7A, BDH2, BFSP2, BHLHE40, BIN3, BIRC2, BIRC5, BKGD, BLOC1S1, BLTP2, BMF, BMP2, BMP4, BNIP3, BOK, BOP1, BRCA2, BRD4, BRIP1, BRWD3, BSG, BST2, BTBD9, BTG1, BTK, BUB1B, BUB3, C10orf88, C16orf90, C19orf53, C1GALT1C1, C1QB, C1QBP, C1orf87, C3, C3AR1, C7, C8A, C8B, CA12, CA3, CACHD1, CACNA1D, CACNB1, CACNB2, CACUL1, CACYBP, CADM1, CADM2, CAGE1, CALCRL, CALM2, CALR, CAMK2B, CAMK4, CAMKK2, CAMP, CAMSAP3, CANX, CAPN1, CAPN15, CAPN2, CAPN3, CAPN6, CAPN7, CARM1, CASK, CASP1, CASP2, CASP3, CASP4, CASP6, CASP7, CAT, CAV1, CAV2, CAVIN1, CBR3, CBX5, CBX8, CCDC126, CCDC141, CCDC150, CCDC185, CCDC68, CCDC90B, CCDC9B, CCHCR1, CCL1, CCL21, CCL28, CCL3, CCL4, CCL7, CCL8, CCN1, CCNA1, CCNA2, CCNB1, CCNB2, CCND1, CCND2, CCNE1, CCNH, CCNL1, CCNT1, CCPG1, CCR5, CCR6, CCR8, CCT2, CD14, CD1A, CD2AP, CD34, CD38, CD3E, CD40LG, CD47, CD55, CD58, CD59, CD6, CD63, CD72, CD80, CD81, CD82, CD83, CD86, CDC14B, CDC16, CDC20, CDC25A, CDC25C, CDC42, CDC6, CDCA3, CDCA7, CDH1, CDH6, CDIP1, CDIPT, CDK14, CDK19, CDKL1, CDKN1A, CDKN2A, CEACAM6, CEBPA, CEBPG, CELSR1, CENPF, CENPU, CEP104, CEP112, CEP43, CER1, CFB, CFD, CFH, CFL1, CFL2, CGREF1, CH25H, CHERP, CHIT1, CHMP4C, CHP2, CHPT1, CHRDL1, CHRND, CHST11, CHST2, CHUK, CIAPIN1, CIC, CIRBP, CISH, CITED2, CITED4, CKMT2, CKS2, CLDN14, CLDN18, CLEC10A, CLSTN2, CLTA, CLU, CMIP, CMTM3, CMTM7, CNBP, CNKSR1, CNN1, CNN3, CNOT2, CNOT6, CNOT6L, CNR1, CNTN1, CNTRL, COCH, COL11A1, COL13A1, COL16A1, COL18A1, COL1A1, COL1A2, COL25A1, COL2A1, COL3A1, COL4A1, COL4A5, COL5A1, COL5A2, COL6A1, COL6A2, COL9A3, COMT, COPS5, COQ10B, CORO1A, COX6C, COX7B, COX7C, CPA3, CPEB1, CPOX, CPS1, CPSF1, CPSF7, CRABP2, CRB3, CREB1, CREB3L1, CREBBP, CRELD1, CREM, CRHBP, CRIP2, CRISPLD2, CRK, CRYBA1, CRYGA, CSF1, CSF1R, CSF2RB, CSNK1A1, CSNK2A1, CSTF3, CTBP1, CTDSPL, CTH, CTNNA1, CTNND2, CTPS1, CTSB, CTSC, CTSK, CTSL, CTSS, CTTN, CUL2, CUL3, CUL4B, CXCL1, CXCL11, CXCL12, CXCL3, CXCL8, CXCR3, CXCR4, CXCR5, CXXC5, CYB561, CYB5A, CYB5R3, CYLD, CYP19A1, CYP2A6, CYP2C19, CYP2D6, CYP4X1, CYP7A1, DAAM2, DAB2, DAB2IP, DAO, DAP3, DAPK3, DBI, DCC, DCHS1, DCLRE1C, DCST2, DDAH1, DDB1, DDB2, DDIAS, DDIT4L, DDR1, DDR2, DDX1, DDX24, DDX3Y, DDX6, DDX60L, DECR1, DEDD2, DEF8, DEFB106B, DEFB130A, DENND2C, DENND5B, DEPP1, DEPTOR, DFFA, DGCR6, DGKA, DGKD, DGKG, DGKH, DGKQ, DHFR, DHODH, DHRS2, DHRS3, DHX15, DHX36, DHX38, DIP2A, DKK1, DKK4, DMAC2L, DMBT1, DMRT2, DMXL2, DNAH3, DNAJB2, DNAJB6, DNAJC1, DNAJC12, DNAJC3, DNAJC30, DNAJC8, DNASE1, DNM1, DNMT1, DNMT3B, DOCK2, DOCK7, DOK2, DPP10, DPP7, DPPA4, DPYD, DRC10, DRD2, DSC2, DSCAM, DSE, DSG1, DSTN, DTD1, DTL, DTWD1, DTX1, DUSP1, DUSP14, DUSP4, DUSP6, DUSP7, DVL1, DYNC1LI2, E2F1, E2F3, E2F8, ECE1, ECE2, ECHDC1, ECT2, EDDM3A, EDN2, EED, EEF1AKMT3, EEF2, EFCAB14, EGF, EGFR, EGLN1, EGR1, EGR2, EHD1, EHD3, EHHADH, EIF2AK3, EIF2B1, EIF2S3, EIF3B, EIF4A1, EIF4A3, EIF4E, EIF4G2, EIF5, EIF5A2, ELAPOR1, ELAVL3, ELF1, ELK1, ELMO1, ELMO2, ELOA, ELOVL6, EMB, EMD, EMP3, ENAH, ENC1, ENO2, ENO3, ENTPD1, EPAS1, EPB41, EPC2, EPCAM, EPHA1, EPHA4, EPHA7, EPHB2, EPHB4, EPOR, EPS15, ERCC6L, EREG, ERG, ERO1A, ESM1, ESPL1, ESRRA, ETF1, ETFA, ETS1, ETV4, ETV5, EVA1C, EVI2A, EVL, EXD2, EXOC4, EXOSC3, EXOSC4, EYA1, F11, F13A1, F2RL1, F2RL3, FADS1, FADS3, FAH, FAIM, FAM161A, FANCA, FANCI, FARP1, FARSA, FAS, FASLG, FAT3, FAT4, FAU, FBL, FBN1, FBP2, FBXO2, FBXO5, FBXW11, FBXW7, FBXW8, FCER1A, FCGRT, FCN1, FCRLA, FDXR, FEN1, FERMT2, FFAR3, FGD6, FGF4, FGF7, FGF8, FGF9, FGFR1, FGL2, FILIP1L, FKBP3, FKBP4, FLNB, FLNC, FLT3, FLT4, FMR1NB, FNBP1L, FNBP4, FNDC3A, FOS, FOSL1, FOSL2, FOXA1, FOXD4L4, FOXO1, FOXO4, FOXQ1, FPR3, FRA10AC1, FRAT1, FRMD4B, FRMPD4, FSCN1, FSCN2, FST, FTH1, FTSJ1, FURIN, FXYD3, FYN, FZD2, FZD6, G6PD, GAA, GAB1, GAB2, GABPB1, GABRD, GAD2, GADD45A, GALNT13, GALNT15, GALNT4, GALNT6, GALR1, GALT, GAP43, GAPDH, GART, GAS2, GAS2L1, GATA1, GATA3, GATA4, GATM, GBA2, GBP1, GBP2, GCH1, GCLM, GDI2, GFPT2, GFRA1, GGCX, GGH, GGT7, GH1, GHR, GHSR, GINS1, GIP, GIT1, GJB3, GJE1, GLCCI1, GLCE, GLG1, GLIPR1, GLUL, GMEB1, GMPS, GNA11, GNA15, GNAS, GNB1, GNB2, GNG10, GNG2, GNG3, GNG7, GNG8, GNGT2, GOLGA2, GOLGA4, GOLPH3L, GORASP1, GPAA1, GPAM, GPATCH2L, GPATCH8, GPC3, GPD1, GPD2, GPI, GPKOW, GPM6B, GPR137B, GPR148, GPR161, GPR84, GPRC5D, GPX2, GPX7, GRB10, GRB2, GREB1, GREM1, GREM2, GRIA2, GRIN2A, GRK2, GSK3B, GSN, GSPT1, GSR, GSTA1, GSTA4, GSTM2, GSTM5, GSTT1, GTF2A1L, GTF2E1, GTF2F2, GTF2H2, GTF2H4, GTF3C2, GTF3C5, GTSE1, GZMB, H1-10, H2AC19, H2AX, H2BC1, H2BC15, H2BC21, H2BC3, H3C14, H6PD, HACD3, HACL2, HADH, HAPLN1, HAS1, HAS2, HAX1, HBE1, HCK, HCLS1, HDAC1, HDAC3, HDAC5, HDC, HEBP1, HERC6, HERPUD1, HESX1, HGS, HIBCH, HIF1AN, HILPDA, HJURP, HLA-A, HLA-C, HLA-DOA, HLA-DOB, HLA-DQA1, HLA-DRA, HLA-DRB3, HLA-G, HMGA2, HMGB2, HMGCR, HMGCS2, HMGN1, HMOX1, HNF1B, HNRNPA1, HNRNPA3, HNRNPAB, HNRNPM, HNRNPR, HOMER2, HOMER3, HOXA2, HOXA4, HOXB7, HOXD13, HPCA, HPCAL1, HRAS, HS3ST2, HSD17B11, HSD17B2, HSPA1A, HSPA1L, HSPA2, HSPA5, HSPB8, HSPD1, HTR1B, HTR4, HTRA1, HTRA3, HYCC1, IARS1, ICAM1, ICAM4, ID1, ID2, ID4, IDH1, IDH3A, IDH3B, IER2, IER3, IFI16, IFI27, IFI27L2, IFI35, IFI44, IFI6, IFIT2, IFIT3, IFITM1, IFITM3, IFNA16, IFNA6, IFNAR2, IFNG, IGDCC4, IGF1, IGF2, IGF2BP1, IGFBP1, IGFBP2, IGFBP4, IGFBP6, IGLL1, IGSF6, IKBKB, IKBKE, IKBKG, IKZF1, IL11, IL12B, IL13RA1, IL13RA2, IL15, IL15RA, IL1A, IL1B, IL1R1, IL21, IL23A, IL27RA, IL2RB, IL33R, IL4, IL4R, ILF3, ILRUN, ING3, INHBA, INMT, INPP5A, INPP5F, INPP5J, INS, INSL6, INTS6, IPO7, IPO8, IQGAP1, IQGAP3, IRF1, IRF5, IRF6, IRF7, IRF8, IRF9, IRS1, ISCA1, ISG15, ISG20L2, ISL1, ITGA2B, ITGA3, ITGA4, ITGA5, ITGAM, ITGAV, ITGB1, ITGB2, ITGB3, ITGB3BP, ITGB5, ITGB7, ITIH2, ITM2A, ITPR2, ITPR3, ITSN1, JAK2, JAK3, JAM2, JOSD1, JRK, JTB, JUN, JUNB, JUP, KARS1, KAZALD1, KCNA3, KCNH1, KCNJ9, KCNK13, KCNMB1, KCNN4, KCNQ1, KCNQ2, KCTD12, KDM3A, KDR, KHDC4, KHSRP, KIAA0232, KIAA0513, KIF11, KIF18B, KIF1B, KIF1C, KIF20A, KIFAP3, KIR3DL1, KLF1, KLF10, KLF2, KLF4, KLF5, KLF6, KLF7, KLHDC3, KLHDC4, KLHL20, KLK10, KLRD1, KLRK1, KMO, KMT5A, KNG1, KPNA2, KPNA4, KPNB1, KRAS, KRT1, KRT16, KRT17, KRT19, KRT5, KRT8, KYNU, LACTB, LAG3, LAGE3, LAIR1, LAMB1, LAMB3, LAMC1, LAMC2, LAMP3, LARP4, LCMT2, LCN2, LDHB, LEFTY1, LFNG, LGALS2, LGI2, LHFPL2, LHX5, LILRB3, LIN28B, LIN54, LIN7C, LIPG, LITAF, LMNA, LMO2, LMO4, LMOD3, LOXL1, LPA, LPAR1, LPGAT1, LPL, LPO, LPP, LPXN, LRFN1, LRRC1, LRRC15, LRRC31, LRRCC1, LRRN3, LSM1, LSM2, LSM4, LST1, LTB, LTBP1, LTBP4, LTBR, LTK, LUM, LYPD6B, M6PR, MACROD1, MACROH2A1, MAD1L1, MAF, MAFB, MAFF, MAFK, MAG, MAGEA10, MAGEA4, MAGED2, MALL, MAMDC2, MAML1, MAMLD1, MAN1A1, MAN2A1, MAN2C1, MANEA, MANSC1, MAP1B, MAP2K1, MAP2K2, MAP2K3, MAP3K1, MAP3K12, MAP3K13, MAP3K20, MAP3K5, MAP3K7, MAP3K9, MAP4K3, MAP7, MAP7D2, MAPK1, MAPK10, MAPK13, MAPK14, MAPK3, MAPK8, MAPK9, MAPKAPK2, MAPT, MARCHF8, MARCKS, MAX, MBD3, MBD4, MBNL2, MCF2, MCM10, MCM3, MCM5, MCM8, MCTP1, MDFI, MDGA2, MDK, MDM2, MDN1, MECOM, MED1, MED4, MED8, MEF2D, MEGF10, MELK, MESD, MEST, MET, METTL13, METTL6, MFAP2, MFAP3L, MFAP4, MFGE8, MGAT4A, MGP, MGST1, MIA2, MICA, MICALL2, MIF4GD, MIIP, MILR1, MKNK2, MLC1, MLF2, MLST8, MLXIP, MLYCD, MMD, MMP12, MMP2, MMP24, MMP3, MMP9, MN1, MNAT1, MNX1, MOAP1, MOCOS, MORN5, MPEG1, MPHOSPH9, MPP2, MPPED2, MR1, MRE11, MRNIP, MRPL3, MRPL33, MRPL38, MRPL39, MRPL9, MRPS25, MRPS28, MRPS9, MS4A1, MS4A6A, MSH4, MSMO1, MSRA, MT-ND4L, MT1B, MTA1, MTFMT, MTFP1, MTMR2, MTMR3, MTMR9, MTOR, MTREX, MTSS1, MTX2, MUC1, MUC6, MX1, MXD1, MYB, MYBL2, MYC, MYCT1, MYEF2, MYH2, MYH9, MYLK, MYNN, MYO1B, MYO7A, N4BP1, N4BP3, NAA15, NAGLU, NAP1L5, NARF, NASP, NAV1, NAV3, NCALD, NCAM2, NCAPG, NCAPH, NCBP2, NCF1, NCK1, NCOA1, NCOA2, NCOR1, NDC80, NDN, NDRG1, NDRG2, NDUFA12, NDUFA2, NDUFA6, NDUFA7, NDUFA9, NDUFB5, NEDD4, NENF, NET1, NEURL1, NEURL3, NFAT5, NFATC1, NFATC3, NFIA, NFIB, NFKB1, NFKB2, NFKBIA, NFKBIB, NFKBIE, NHP2, NHSL3, NIFK, NINJ1, NIPA2, NLRP1, NLRP2, NME3, NMI, NMRAL1, NMT2, NNMT, NOD2, NOL12, NOLC1, NOP14, NOP53, NOS3, NOTCH2, NPC2, NPPA, NPR1, NPR3, NPTX2, NPY, NPY2R, NQO1, NR2C2AP, NR2F1, NR4A1, NR4A2, NR4A3, NRAS, NREP, NRGN, NRP1, NRP2, NSA2, NSG2, NSRP1, NSUN2, NT5E, NTHL1, NTM, NTN1, NTRK3, NTS, NUAK2, NUDCD2, NUMB, NUMBL, NUP153, NUP205, NUP85, NUP93, NUPR1, NUSAP1, NVL, OASL, OGDHL, OGT, OLIG3, OR1I1, OR5P3, OR5V1, ORC5, OSER1, P2RY14, PABPC1, PADI2, PADI3, PAFAH1B1, PAH, PAICS, PALLD, PAM, PAMR1, PAPPA, PAQR4, PARG, PARP1, PARVB, PAWR, PBK, PBX2, PBX3, PBXIP1, PC, PCBP2, PCDH18, PCDH20, PCDH7, PCDHB15, PCDHB8, PCIF1, PCK2, PCLAF, PCNA, PCNT, PCOLCE, PCOLCE2, PCSK5, PCYT2, PDAP1, PDE12, PDE2A, PDE3B, PDGFB, PDGFC, PDGFRL, PDLIM5, PDLIM7, PDP1, PDPK1, PDXP, PDZK1, PEA15, PEDS1, PEG10, PEG3, PELI1, PELI2, PELO, PEMT, PERP, PFKFB3, PFKM, PFN1, PGAP4, PGBD5, PGF, PGLYRP1, PGM2L1, PGRMC1, PGS1, PHF19, PHGDH, PHKB, PHLDA1, PHLDA3, PHOSPHO1, PHYKPL, PIAS1, PIAS3, PIAS4, PIDD1, PIK3C2A, PIK3CA, PIK3CB, PIK3CG, PIK3R1, PIK3R2, PIK3R3, PIK3R4, PIK3R5, PIK3R6, PIM1, PIN4, PIP5K1B, PIPOX, PISD, PITHD1, PITPNB, PITX2, PKIG, PKP1, PLA2G2D, PLA2G4A, PLA2G5, PLAAT3, PLAAT4, PLAGL1, PLAU, PLAUR, PLCB3, PLCG1, PLCXD3, PLD1, PLEK, PLEKHG2, PLK1, PLP2, PLPP1, PLPP2, PLPP3, PLPPR1, PLSCR2, PLTP, PLXNA1, PMAIP1, PMEL, PMEPA1, PMF1, PMM2, PNLIPRP1, PNLIPRP2, PNP, PNPT1, POGZ, POLD2, POLE2, POLG2, POLM, POLR1B, POLR1F, POLR2D, POLR2H, POLR2I, POLR2J, POLR2K, POLR3G, POMC, POSTN, POU4F2, POU5F1, PPARD, PPFIA1, PPFIA4, PPL, PPM1D, PPM1F, PPP1CA, PPP1R13L, PPP1R14B, PPP1R16B, PPP2CA, PPP2R2A, PPP2R5A, PPP2R5D, PPP3CA, PRCC, PRDM6, PRF1, PRG2, PRIM1, PRKAA1, PRKAB1, PRKACB, PRKACG, PRKAG2, PRKAR1A, PRKAR1B, PRKAR2B, PRKD2, PRKX, PRL, PRM2, PRMT1, PRNP, PRODH, PRODH2, PROKR1, PROM1, PROX1, PRPF6, PRPS1, PRPS2, PRR7, PRRX1, PRSS23, PRSS8, PRUNE2, PSAT1, PSEN1, PSG6, PSIP1, PSMA1, PSMA4, PSMA8, PSMB2, PSMB4, PSMB5, PSMB8, PSMB9, PSMC1, PSMC2, PSMC3, PSMC4, PSMC5, PSMC6, PSMD1, PSMD2, PSMD3, PSMD4, PSMD5, PSPH, PSTPIP2, PTAFR, PTBP1, PTGDS, PTGER4, PTGES, PTGES3, PTGFRN, PTGR1, PTGS2, PTMA, PTN, PTOV1, PTP4A1, PTPN11, PTPN21, PTPN22, PTPN6, PTPRF, PTPRJ, PTPRM, PTTG1, PVALB, PWP1, PYGO2, QPCT, QSOX1, RAB11A, RAB23, RAB26, RAB27A, RAB29, RAB34, RAB3GAP1, RAB6B, RAB7A, RABEP1, RABGAP1, RABGGTB, RAC1, RACGAP1, RACK1, RAD51, RAD51AP1, RAD54L2, RAF1, RAG1, RALA, RALY, RAN, RANBP1, RANGAP1, RAP1A, RAPGEF2, RARB, RARRES1, RARRES2, RASAL1, RASGRF2, RASGRP1, RASGRP3, RASSF2, RASSF4, RAX, RB1, RBFOX3, RBM33, RBM39, RBM4, RBM4B, RBMS1, RBPJ, RBPMS, RCC2, RCHY1, RECQL4, REEP5, REEP6, REG1A, RELA, RELB, RET, REXO2, RFC1, RFC3, RFT1, RFX7, RGL2, RGMA, RGMB, RGS1, RGS16, RGS19, RGS5, RGS7BP, RHOA, RHOB, RHOD, RICTOR, RILPL2, RIMKLA, RIMS2, RIOX2, RIPK2, RLIM, RLN3, RNASE1, RNASE2, RNASE4, RND2, RNF114, RNF115, RNF125, RNF138, RNF14, RNF144A, RNF166, RNF167, RNF17, RNF180, RNF216, RNH1, RNPEP, ROBO1, ROBO4, ROCK1, ROM1, RORA, RPA1, RPA3, RPE, RPGRIP1, RPIA, RPL13, RPL13A, RPL17, RPL28, RPL29, RPL3, RPL31, RPL35A, RPL36, RPL4, RPL41, RPL6, RPL7A, RPP30, RPS15, RPS20, RPS23, RPS6, RPS6KA3, RPS6KB2, RPS8, RPS9, RPTOR, RRAGD, RRM1, RRP1B, RSAD2, RSPH9, RSRC1, RTN2, RTP4, RTTN, RXFP1, RYBP, RYR2, S100A4, S100A6, S100A8, S1PR1, SAMD9L, SAMHD1, SASH1, SAT1, SBNO2, SBSPON, SCAND1, SCARA3, SCARB1, SCFD2, SCG2, SCG5, SCHIP1, SCML1, SCN9A, SCNN1B, SCUBE2, SDCBP, SDF2L1, SDHB, SEC23A, SEC23B, SEC23IP, SEC31A, SEC61B, SEC62, SEC63, SEL1L, SELENOP, SEMA4D, SEPTIN4, SERP1, SERPINA1, SERPINA3, SERPINB13, SERPINB2, SERPINE1, SERPINH1, SESN2, SFI1, SFN, SFPQ, SFRP1, SFRP4, SFXN4, SGCB, SGK2, SGMS2, SH3BGR, SH3BGRL2, SH3BGRL3, SH3KBP1, SH3PXD2A, SHC1, SHC3, SHC4, SHCBP1, SIGMAR1, SIN3A, SINHCAF, SIPA1, SIRT1, SKP2, SLAMF1, SLAMF7, SLC10A2, SLC11A2, SLC12A2, SLC16A1, SLC16A14, SLC16A3, SLC1A2, SLC1A4, SLC1A5, SLC20A1, SLC20A2, SLC22A23, SLC22A5, SLC24A3, SLC25A10, SLC25A36, SLC25A5, SLC28A1, SLC2A3, SLC2A4, SLC30A1, SLC30A7, SLC32A1, SLC35F2, SLC35G1, SLC37A2, SLC38A1, SLC38A2, SLC39A4, SLC39A7, SLC39A8, SLC44A3, SLC4A3, SLC4A5, SLC5A6, SLC66A3, SLC67A1, SLC6A15, SLC6A19, SLC7A1, SLC7A6, SLC7A9, SLC8A1, SLC9A2, SLIT2, SLIT3, SLPI, SLX1B, SMAD1, SMAD3, SMAD4, SMAD6, SMAP2, SMARCA4, SMC2, SMC3, SMC4, SMG1, SMG6, SMO, SMOC1, SMOC2, SMPDL3A, SMURF1, SMURF2, SNCA, SNN, SNRNP27, SNRNP70, SNRPA1, SNRPB2, SNRPD3, SNRPE, SNX1, SNX10, SNX5, SNX6, SOAT1, SOCS2, SOD2, SORL1, SORT1, SOS1, SOX1, SOX10, SOX18, SOX21, SOX4, SP110, SPATA13, SPDEF, SPECC1, SPEF1, SPEG, SPICE1, SPINT2, SPIRE2, SPOCK2, SPOCK3, SPRR1A, SPRY3, SPRYD3, SPTAN1, SPTSSA, SQOR, SQSTM1, SRC, SRD5A2, SRF, SRGAP2C, SRI, SRM, SRPRA, SRPRB, SRPX, SRRT, SRSF2, SRSF3, SRSF6, SRSF7, SRXN1, SRY, SSBP3, SSNA1, SSR1, SSR3, SSRP1, SSTR2, ST14, ST6GAL1, ST6GALNAC2, STAG2, STAP2, STAT1, STAT2, STAT5A, STAT5B, STBD1, STC1, STC2, STEAP3, STIL, STIP1, STK38L, STUB1, STX11, STX4, SUB1, SUCLG2, SULF1, SULF2, SULT2A1, SULT2B1, SULT4A1, SUMO1, SUN2, SUPT5H, SUSD4, SV2A, SVEP1, SYK, SYN2, SYNE2, SYNJ2, SYT1, SYT12, SYT6, SZT2, TAB1, TACC2, TAF1, TAF10, TAF15, TAF1D, TAF2, TAF6, TAF9B, TAGLN, TANC2, TAOK1, TAOK3, TAP1, TARS2, TAS1R3, TAT, TAX1BP3, TBC1D16, TBCB, TBCE, TBK1, TBL1X, TBX20, TCAF1, TCEAL9, TCEANC2, TCF7, TCF7L2, TCFL5, TCP11L1, TDRD1, TDRP, TEAD1, TECPR1, TECPR2, TEKT2, TF, TFAM, TFAP2C, TFF3, TFPI, TFPI2, TFRC, TGFB1, TGFB2, TGFBI, TGFBR1, TGFBR2, TGIF1, TGM1, TGM2, THBD, THBS1, THBS2, THOC2, THRB, THUMPD3, TIAM1, TIAM2, TIMM22, TIMM29, TIMM50, TIMP1, TIMP4, TIPARP, TLE4, TLE6, TLN1, TLR2, TLR3, TLR4, TLX1, TM4SF1, TM4SF4, TMEM116, TMEM123, TMEM125, TMEM167B, TMEM201, TMEM245, TMEM41B, TMEM45B, TMEM59L, TMEM62, TMEM63A, TMPO, TMSB10, TMSB4X, TNF, TNFAIP3, TNFRSF12A, TNFRSF18, TNFRSF1B, TNFRSF21, TNFRSF8, TNFSF10, TNFSF13, TNFSF13B, TNIP1, TNK2, TNNC1, TNNI2, TNP1, TNPO1, TNPO3, TOB2, TOM1L2, TONSL, TOP2A, TOP2B, TOP3B, TP53, TP53BP1, TP53INP1, TP63, TP73, TPD52L2, TPM1, TPM2, TPM3, TPX2, TRABD2A, TRAF6, TRAM1, TRAM2, TRAP1, TRH, TRIB1, TRIM14, TRIM16, TRIM2, TRIM26, TRIM8, TRIOBP, TRIP11, TRIQK, TRNP1, TRPC5, TRPS1, TSC22D1, TSC22D2, TSKU, TSPAN33, TSPAN5, TSPAN7, TSPAN8, TSPYL5, TST, TTC7A, TTC7B, TTLL7, TUBA1B, TUBA3D, TUBB, TUBGCP2, TWSG1, TXNDC17, TYRO3, TYW2, U2SURP, UBA1, UBA52, UBALD1, UBB, UBE2A, UBE2B, UBE2C, UBE2F, UBE3C, UBE4A, UBLCP1, UBR2, UCHL1, UCHL3, UCHL5, UCP2, UFM1, UGT1A1, UGT1A10, UGT1A3, UGT1A4, UGT1A5, UGT2B28, UGT2B4, ULK4, UNC119, UNC5B, UNC5D, UNG, UPF3B, UPK3B, USF1, USP1, USP19, USP34, USP43, USP46, USP8, UTF1, VAC14, VAMP5, VAPA, VASP, VCAM1, VCAN, VCP, VDAC1, VEGFA, VEGFC, VEZT, VGLL4, VIPAS39, VIPR1, VKORC1, VLDLR, VRK1, VSIG10L, WDR26, WDR76, WFDC12, WHRN, WNT10A, WNT7B, WRN, WRNIP1, WSB2, WWC1, XCL1, XIAP, XK, XKR4, XRCC2, XRCC6, XYLT2, YES1, YME1L1, YPEL3, YPEL5, YWHAB, YWHAE, YWHAG, YWHAZ, YY1, ZBED4, ZBTB16, ZBTB18, ZC2HC1C, ZEB2, ZFAND6, ZFP36, ZMIZ1, ZMPSTE24, ZMYND8, ZNF143, ZNF146, ZNF148, ZNF22, ZNF264, ZNF280D, ZNF3, ZNF304, ZNF331, ZNF385A, ZNF385B, ZNF444, ZNF496, ZNF564, ZNF593, ZNF630, ZNF780A, ZNF804A, ZNF91, ZP1, ZSCAN18
